Gene lists read by software from the paper's tables and supplementary files (Rummagene). Names were converted to human gene symbols, whatever the organism studied; row order is not kept.

Genes (30): WDFY4, NCF2, AFF1, ZNF260, PHRF1, USP6NL, C2CD4B, DMTN, ST8SIA4, CMTM4, ZFP69B, TNIP1, ITSN2, SANBR, TBX21, IRF8, ETS1, RILP, TNFAIP3, FHAD1, CD44, ARID1B, ITGAM, EIF4G1, BANK1, JAZF1, ICAM1, TYK2, CRB2, JAKMIP1
Column: v1.xml-Table_II-Gene

Paper: PMC3955726
